Paper: PMC5485582
Source: Rummagene, which extracts columns of genes from supplementary tables. Genes are given as human symbols even where the study used another organism, and not in the table's order.

Column: 12886_2017_Article_498.nxml--Symbol
Caption: As the results of GO enrichment analysis (FDR < 0.0**5**)  Differentially expressed genes enriched in steroid biosynthesisDHCR7FDFT1CYP27B1TM7SF2SQLESOAT2
Genes (6): TM7SF2 CYP27B1 SOAT2 FDFT1 SQLE DHCR7
